Paper: PMC6224454
Gene lists read by software from the paper's tables and supplementary files (Rummagene). Names were converted to human gene symbols, whatever the organism studied; row order is not kept.

Column: 41598_2018_34815_MOESM1_ESM.docx-2-Gene_Names
Caption: 98.2%. Totally, 173,849 (including 2,626 non-autosomal) variants were identified (Table 1 and Supplementary Table **S1**)  Supplementary Information
Genes (149): BTN3A3, FUT2, OR6C74, GGT6, SULT1C3, OR8K3, FCGR2A, NDUFV3, C4orf33, CLYBL, COX10, XRRA1, FAM170B, FLG2, DNAAF4, FCRL1, TLR5, GZMB, NACA2, AGL, SPATS1, GYPB, ARMS2, GPRC5C, KRT36, OR10J1, HTR3D, PRODH, PDIA2, PLA2G2C, KRTAP13-2, MADD, SDCBP2, PSG11, ROGDI, SERAC1, SIGLEC1, DRC4, CARD14, STARD6, STK31, PSMA4, GYG2, CAPN12, FAM81B, OR13H1, OR4X1, ZNF80, COL9A2, CNKSR1, NLRP8, HEATR4, TM4SF20, OR10X1, RTL8B, ZSCAN29, CD38, CPN2, ACSM4, LAIR2, GPSM1, OTOF, R3HCC1, ITGA7, DEFB119, WDR87, MBD4, EML1, OAZ3, GPR50, CENPN, CCNE2, PPFIA1, SIGLEC12, LGALS8, RDH8, BMP4, RNASE9, AR, AKR1E2, OR8I2, IDO2, MROH2B, COQ2, OR5AR1, DHDH, SETD9, AP5B1, CLEC7A, SEMA3G, SPATA7, TRPM1, ACTR3C, NPSR1, HOXD12, AMZ1, OR1B1, PXDNL, OBP2B, CTTN, P4HA3, SLC22A10, UGT2A1, ULBP3, IL17RB, FAM187B, PNPLA1, DENND2C, OR5M11, RNF212, APOBEC1, SHISA9, SEMA4B, SATL1, ARL6IP5, UNC93A, PAX4, TMEM216, SLC5A9, OAS2, PSMG1, IL34, OR4D10, ZNF479, DACT2, HYDIN, SLC22A24, MYOF, ALDH3A2, PFKL, GAB4, HEXA, RHBG, SLC5A4, MAGEE2, CYP4F12, DNAH11, TIMMDC1, MOK, FCRL6, CCN4, EFCAB13, TBCB, ZNF674, RAD52, KCNC4, VWDE, WWTR1, MS4A12

Column: 41598_2018_34815_MOESM1_ESM.docx-5-Gene
Caption: 98.2%. Totally, 173,849 (including 2,626 non-autosomal) variants were identified (Table 1 and Supplementary Table **S1**)  Supplementary Information
Genes (84): BIN2, WRN, HAVCR1, PXDNL, PXK, MACF1, SYNDIG1, ZNF528, SEC16A, CASC3, EIF2AK1, PLA2R1, UTP20, METTL26, CARD14, DMGDH, SLC60A2, ANKMY2, SEC24C, APOB, DPYD, AHR, OBP2A, TRAF1, OR5H2, SNRNP200, CCDC88A, SIPA1L3, ZNF248, PKDREJ, CLPTM1L, OR5K4, INPP5E, LRRK2, CLCC1, LRRC7, PHLDB3, SLC37A1, TECPR1, ZNF571, KRT36, CLCA4, BARD1, OR5D13, NETO1, ICE2, PYHIN1, TDRD6, TTC38, KIF24, TTC31, HPGDS, OR7G1, PLXNA4, SAAL1, AHNAK2, VPS13A, TMEM59, ZNF721, GLDC, HK3, MTTP, CTC1, PKD1, SFMBT2, COL5A2, THOC5, ZBP1, NRG1, ZNF493, PLAGL2, AKAP12, MAP3K1, SEC23IP, LRRK1, WDR87, ADGRF5, SRRM2, TAS2R5, ARRDC1, TLR6, ZNF534, GNAT3, HPSE2

Column: 41598_2018_34815_MOESM1_ESM.docx-6-Gene
Caption: 98.2%. Totally, 173,849 (including 2,626 non-autosomal) variants were identified (Table 1 and Supplementary Table **S1**)  Supplementary Information
Genes (186): ADAMTS10, RNASET2, EGFR, KEL, UMOD, PCCA, CFI, TEK, IL17F, GYS1, SERPINF1, IMPG2, ADH1C, ALAD, CEP41, HGD, LRP5, GNB4, ADAMTS2, ABCG8, MMAB, MTMR2, DMP1, NOD2, KL, IFNGR1, RET, VPS13A, RYR1, COL4A2, LDHA, ZNF365, SNRNP200, SCN1A, DNAAF2, NAT2, CYP2C8, FAM161A, SLC2A9, MCM4, TNFRSF13B, LAMC2, TCN2, ELAC2, RIPK4, CYP11B2, ADAMTS17, PNPLA3, XYLT2, BRCA1, KMT2D, ART4, MYOC, ATP2C1, MBL2, DNMT3B, ATM, XRCC3, DSG4, ALX4, SYNE2, SYNE1, GLRB, ZFYVE26, LIPC, SOX9, EFHC1, CTNNA3, PNPLA6, C8A, CCN6, LMAN1, GCDH, BRIP1, CYP4F2, SCN4B, WNK4, CYP7B1, COL9A3, MEF2A, VKORC1, NKX2-5, MOCS1, RAD50, NCF4, PCSK1, VAPB, LEPR, BMPER, CLRN1, VSX1, SLC6A5, TPCN2, OTOF, HADHB, NFKBIA, NPHP4, IL17RA, ALG11, MLH1, OGDHL, HNMT, CYP2C9, HMCN1, CDH1, FUT2, FERMT1, NPC2, TRIM37, IL12RB1, DYNC2H1, TPO, AMT, FH, NLRP1, CYLD, ABCA1, SPART, RFXAP, GM2A, GCKR, MSH6, CASP10, UNC80, NAT1, TSHZ1, BARD1, SBF2, MATR3, NOTCH3, INSR, CD19, CLDN16, SRCAP, CPN1, FIGLA, RP1L1, SEPTIN9, PDHB, JAK3, STAT1, PALLD, ABCC2, EPOR, TRPM1, EGF, ROM1, PGAM2, TCOF1, SLC5A1, GATA3, CTC1, TCIRG1, CATSPER1, PCK1, ALDH3A2, DNAH8, LCT, GRIP1, LHB, C19orf12, RP1, SDHA, PRKCG, GCGR, SLCO1B1, MTR, DNAH11, CNGB1, ANO3, ACADVL, ASPM, KRT83, TSC2, SP110, CNNM2, VCAN, PRKCSH, CSF1R, SPTA1, UPK3A, SLC11A2, ZNF469, ATP8B1, COL1A2, TF
